Paper: PMC6347998
Source: Rummagene, which extracts columns of genes from supplementary tables. Genes are given as human symbols even where the study used another organism, and not in the table's order.

Column: GHFBB-11-S111.nxml--display_name
Caption: edges. Centrality analysis leds to introduce 46 hub nodes that are tabulated in the **table 1**  Hub nodes of HGD networkGAPDHIL6TNFINSTGFB1IL8ALBCCL2AKT1VEGFAIL1BJUNPRDM10IL10IL4CSF2MMP9TLR4DECR1SRCVCAM1NOS3TP53CXCR4ITGAMIL13IL17ATLR2MAPK1EGFRF2EGFCXCL12CD44IL18CATIGF1NOS2SPP1MMP2ITGAXMYD88CCR5AGTCCR2CXCR2
Genes (46): NOS3, CCR2, JUN, CSF2, CXCL12, MYD88, VCAM1, TLR4, CXCR2, CCR5, GAPDH, VEGFA, ITGAM, SRC, CD44, ITGAX, IL1B, ALB, SPP1, CAT, TGFB1, EGF, IL4, TP53, IL6, IL17A, CCL2, CXCR4, EGFR, TNF, MAPK1, IL10, IL18, NOS2, MMP2, F2, PRDM10, IL13, INS, CXCL8, MMP9, AGT, DECR1, AKT1, TLR2, IGF1
